Paper: PMC6694189
Source: Rummagene, which extracts columns of genes from supplementary tables. Genes are given as human symbols even where the study used another organism, and not in the table's order.

Column: 41467_2019_Article_11634.nxml--Cluster_1; 41467_2019_Article_11634.nxml--Cluster_2
Caption: based on differential gene expression profiles revealed four statistically-distinct populations (Fig. 3a, b, Table **2**)  Cluster defining gene lists from day 14 sorted CD38+HLA-DR+ CD8+ T cell scRNAseq analysisGene NameKLRB1LMNACDKN1ASPOCK2DUSP1JUNPIM3NFKBIAIER2ZFP36IL7RCSRNP1EZRFOSZFP36L2TUBB4BRGCCMCL1DDIT4CREM
Genes (19): ACTG1 C12orf75 CCL5 CD74 CD8A CLIC1 COTL1 FGFBP2 GAPDH GZMA GZMB GZMH HLA-DRA HLA-DRB1 IDH2 NKG7 PPP1CA STMN1 TYMS

Column: 41467_2019_Article_11634.nxml--Unnamed_4; 41467_2019_Article_11634.nxml--Unnamed_5
Genes (18): ABLIM1 CCR7 DDX5 FOXP1 GIMAP7 GPR183 KLF2 LEF1 LTB LUC7L3 MAL NDFIP1 PIK3IP1 PNISR SELL TCF7 TMEM123 TXNIP

Column: 41467_2019_Article_11634.nxml--Unnamed_8; 41467_2019_Article_11634.nxml--Unnamed_9
Genes (20): AREG C12orf57 CCR7 CD55 JUNB LEF1 LTB MAL NDFIP1 PIK3IP1 PTGER4 PTP4A1 RHOH RPL32 RPL9 SLC2A3 TCF7 TUBA1A YPEL5 ZNF331

Column: 41467_2019_Article_11634.nxml--Unnamed_12; 41467_2019_Article_11634.nxml--Unnamed_13
Genes (20): CDKN1A CREM CSRNP1 DDIT4 DUSP1 EZR FOS IER2 IL7R JUN KLRB1 LMNA MCL1 NFKBIA PIM3 RGCC SPOCK2 TUBB4B ZFP36 ZFP36L2
